Paper: PMC5683666
Source: Rummagene, which extracts columns of genes from supplementary tables. Genes are given as human symbols even where the study used another organism, and not in the table's order.

Column: main.nxml--Sample_ID
Caption: in large number as a resultant of mutations which are associated with many diseases (**Table 2**)  Classification of serpin clade A, chromosomal location, polymerization associated diseasesPIPILAACTPI4PLANH3CBGTBGAGT–
Genes (8): C12orf57, C2, C3, C4A, C5, C6, C7, C9

Column: main.nxml--Sample_ID_1
Genes (6): ACKR2, CENPX, DIO2, DIO3, MAB21L3, UBA7

Column: main.nxml--Name
Genes (12): AGT, SERPINA1, SERPINA10, SERPINA11, SERPINA12, SERPINA2, SERPINA3, SERPINA4, SERPINA5, SERPINA6, SERPINA7, SERPINA9

Column: main.nxml--Symbols
Genes (6): AGT, SERPINA2, SERPINA3, SERPINA4, SERPINA5, SERPINA7
